Source: Rummagene, which extracts columns of genes from supplementary tables. Genes are given as human symbols even where the study used another organism, and not in the table's order.

Genes (7): CD19, CD14, NT5E, THY1, VCAM1, CD34, PTPRC
Column: scrt165.nxml--Antigen
Caption: analysis demonstrated that hASCs cultured in FBS and HS MM express the surface markers CD7**3**  Characterization of hASCsCD14CD19CD34CD45CD49dCD73CD90CD105CD106HLA-ABCHLA-DR

Paper: PMC3706769
